Gene lists read by software from the paper's tables and supplementary files (Rummagene). Names were converted to human gene symbols, whatever the organism studied; row order is not kept.

Genes (913): A2M, ABCC5, ABHD2, ABI3BP, ACADSB, ACAP1, ACKR1, ACSL3, ACTA2, ADA2, ADAMTS1, ADD3, ADGRE5, ADGRL4, ADH1B, ADIPOR1, ADIRF, ADORA2A, AEBP1, AFF3, AFP, AGPAT2, AGR2, AGR3, AHR, AIF1, AKAP9, AKNA, AKR1B1, ALB, ALCAM, ALDH1A1, ALDOA, AMFR, AMIGO2, ANKRD12, ANKRD30B, ANO1, ANXA1, ANXA2, APOC1, APOD, APOE, APOL1, AQP1, AQP3, ARF1, ARHGAP30, ARHGAP4, ARHGAP45, ARHGAP9, ARID5A, ARL4C, ARPP21, ASCL1, ASCL2, ATP5MJ, ATP6V1G1, ATP9A, AUTS2, AXL, AZGP1, B4GALT1, BACE2, BAMBI, BASP1, BCL2, BEX3, BGN, BHLHE40, BIRC3, BMERB1, BMI1, BNIP3, BRF2, BST2, BTG2, C11orf96, C1QA, C1QB, C1QC, C1QTNF1, C1R, C1S, C1orf162, C1orf56, C3, C6orf141, C7, CA12, CACYBP, CALD1, CALHM6, CALML5, CAPG, CARD16, CARTPT, CAV1, CAVIN1, CAVIN3, CCDC3, CCDC69, CCDC80, CCDC85B, CCDC88A, CCDC88B, CCL14, CCL19, CCL2, CCL21, CCL4, CCL5, CCN1, CCN2, CCN5, CCND1, CCNP, CD14, CD163, CD163L1, CD2, CD24, CD248, CD27, CD34, CD36, CD37, CD3D, CD3E, CD4, CD44, CD48, CD52, CD53, CD55, CD6, CD68, CD74, CD79A, CD79B, CD9, CD93, CDC42EP5, CDH1, CDH11, CDH5, CEACAM6, CEBPD, CELF2, CERS2, CFB, CFD, CFH, CGA, CHI3L1, CILP, CITED4, CKB, CKS1B, CKS2, CLDN3, CLDN4, CLDN5, CLDN7, CLEC10A, CLEC2B, CLEC3A, CLU, CNN2, CNN3, CNTD1, COA3, COL10A1, COL11A1, COL12A1, COL14A1, COL15A1, COL16A1, COL18A1, COL1A1, COL1A2, COL2A1, COL3A1, COL4A1, COL4A2, COL5A1, COL5A2, COL6A1, COL6A2, COL6A3, COL8A1, COL9A2, COLEC12, COMP, CORO1A, COTL1, COX17, COX6A1, COX6C, COX7A1, COX7A2, COX7C, COXFA4L2, CPB1, CPE, CPNE7, CPVL, CPXM2, CRABP2, CRAT, CREB3L4, CRISP3, CRISPLD2, CRYAB, CSF1R, CST1, CST3, CST7, CSTA, CTHRC1, CTNNA1, CTPS2, CTSB, CTSC, CTSD, CTSH, CTSK, CTSS, CTSZ, CTTN, CXCL10, CXCL12, CXCL13, CXCL14, CXCL9, CXCR4, CYB5A, CYB5R1, CYBA, CYBB, CYBRD1, CYGB, CYP1B1, CYTH4, DAB2, DCAF10, DCN, DCPH1, DDR1, DEGS1, DEGS2, DEPP1, DERL3, DIPK2B, DNAH5, DNAJC1, DNAJC4, DOK2, DPYSL2, DSP, DST, DSTN, DUSP1, DYNLL1, ECM1, ECSCR, EEF1A2, EFEMP1, EFEMP2, EFHD1, EFNA1, EGFL7, EGR1, EHBP1L1, EHD2, EIF5A, EIF5B, ELF3, ELK3, ELN, ELP2, EMILIN1, EMP1, EMP3, ENG, ENSA, ENY2, EPAS1, EPCAM, EPSTI1, ERBB2, ERBB3, ERLIN2, ERP27, ESAM, ESR1, ETS1, EVA1B, EVI2B, EXOC2, EZR, F13A1, F2R, FABP4, FABP5, FAM110A, FAM234B, FARP1, FASN, FBLN1, FBLN2, FBN1, FBN2, FCER1G, FCGR3A, FCGR3B, FCGRT, FERMT3, FGFR1, FGFR4, FGL2, FKBP4, FLNA, FLNB, FMNL1, FMOD, FN1, FOLR2, FOS, FOSB, FOXA1, FSCN1, FSTL1, FTL, FXYD3, FXYD5, FXYD6, FYB1, FYN, G0S2, GALNT6, GAS6, GATA3, GCC2, GDF15, GEM, GFRA1, GGT5, GIMAP1, GIMAP4, GIMAP5, GIMAP7, GJA1, GJA4, GLUD1, GMFG, GNG11, GNG5, GNLY, GOT2, GP2, GPC3, GPNMB, GPRC5A, GPSM3, GPX3, GRB2, GRINA, GRK2, GSN, GSTM3, GSTP1, GYPC, GZMK, H1-2, H2AC19, H2AC6, H2AJ, H2AZ1, H3-3A, H4C8, HACD3, HAPLN3, HCLS1, HCST, HEBP1, HINT1, HK2, HMGB2, HMGB3, HMGN1, HMGN2, HMOX1, HNRNPA2B1, HNRNPAB, HNRNPH1, HPX, HSBP1, HSP90AA1, HSP90AB1, HSPA1A, HSPA1B, HSPA6, HSPA9, HSPB1, HSPB8, HSPE1, HSPG2, HTRA1, HTRA3, ICAM2, ICAM3, ID1, ID3, IER3, IFI16, IFI27, IFI27L2, IFI30, IFI44L, IFI6, IFIT1, IFIT2, IFIT3, IFITM1, IFITM3, IFT122, IGF1, IGFBP2, IGFBP3, IGFBP4, IGFBP5, IGFBP6, IGFBP7, IGFLR1, IL10RA, IL16, IL1R1, IL20, IL2RG, IL32, IL4I1, IL6ST, IL7R, ILF2, ING1, INHBA, INPP5D, INTS3, IRF1, IRF8, ISG15, ISG20, ISLR, ITGA5, ITGAL, ITGB2, ITM2A, ITPR1, JAG1, JAK3, JAML, JCHAIN, KAT6B, KCNMA1, KCTD12, KLF2, KLHDC7B, KRT14, KRT15, KRT17, KRT18, KRT37, KRT5, KRT7, KRT8, LAGE3, LAIR1, LAMA4, LAMB1, LAPTM4B, LAPTM5, LBH, LCK, LCP1, LDHA, LDHB, LDLRAD4, LGALS1, LGALS3, LGALS8, LGALS9, LGMN, LHFPL6, LILRB4, LIMD2, LIME1, LIMS2, LIN7A, LMCD1, LRP1, LRRC15, LRRC32, LRRC75A, LSP1, LST1, LTB, LTBP2, LTBP4, LUM, LY6E, LY96, LYL1, LYZ, MAF, MAFB, MAGED2, MAL2, MAN2B1, MAP1B, MAP3K12, MARCKS, MARCKSL1, MB, MCAM, MCCC2, MCCD1, MDK, MEGF6, MESP1, MFAP4, MFGE8, MGP, MGST1, MGST3, MICAL1, MLPH, MMP1, MMP11, MMP14, MMP2, MMP3, MMP7, MMP9, MORF4L2, MPC2, MPEG1, MRC1, MRC2, MRPL13, MS4A1, MS4A4A, MS4A6A, MS4A7, MSMB, MSN, MT1E, MT1X, MT2A, MUC1, MUC19, MUC5B, MX1, MX2, MXRA5, MXRA7, MXRA8, MYC, MYL9, MYO1F, MYO1G, MZB1, NAT1, NBL1, NCF1, NCKAP1L, NCOR2, NDRG1, NDUFB9, NDUFC1, NEDD4L, NES, NHERF1, NID1, NKG7, NME2, NNMT, NOTCH3, NPM1, NQO1, NR2F1, NR4A1, NRP1, NUCKS1, NUPR1, NUPR2, OAF, OAS2, OASL, OLFML2B, PARD6B, PBX1, PCBP2, PCED1B, PCOLCE, PDCD4, PDE5A, PDGFRA, PDGFRB, PDIA3, PDK4, PDLIM1, PDLIM2, PDPN, PDZK1IP1, PECAM1, PFKFB3, PHGR1, PIK3CD, PIM2, PIP, PLAAT4, PLAC9, PLCG2, PLEKHF2, PLEKHO1, PLEKHO2, PLPBP, PLPP2, PLTP, PLVAP, PMP22, PODN, POLR2K, POSTN, PPDPF, PPIA, PPP1R14A, PPP1R18, PPT1, PRELP, PRKACB, PRKCB, PRLR, PRR15, PRRX1, PRSS23, PSAP, PSMA6, PSMB4, PSMB9, PSTPIP1, PTGDS, PTGES, PTGIS, PTMA, PTPN1, PTPRC, PTTG1, PVALB, PYCARD, PYDC1, QKI, RAB11FIP1, RAB34, RAC2, RAD21, RAMP1, RAMP2, RAMP3, RARRES1, RARRES2, RASAL3, RASGRP2, RASSF4, RBBP7, RBIS, RBM20, REPS2, RERG, RGS1, RGS5, RHOB, RHOH, RIN3, RMND1, RNASE1, RNASE6, RNF213, RPL14, RPL22L1, RPL26, RPL34, RPS12, RPS15A, RPS24, RPS26, RUNX1, S100A10, S100A11, S100A13, S100A14, S100A16, S100A2, S100A4, S100A6, S100A8, S100A9, S100G, S100P, S1PR4, SAA1, SAMHD1, SASH3, SCD, SCGB1D2, SCGB2A2, SCUBE2, SDC1, SDC4, SDHC, SEC61G, SECTM1, SELENBP1, SELENOM, SELENOP, SELENOW, SELL, SELPLG, SEPTIN1, SERHL2, SERPINA1, SERPINA3, SERPINA5, SERPINE1, SERPINE2, SERPINF1, SERPING1, SERPINH1, SFRP2, SFRP4, SGK1, SH3BGRL, SHISA2, SIAH2, SIGLEC1, SIPA1, SKP1, SLC15A3, SLC30A8, SLC38A1, SLC39A4, SLC39A6, SLC40A1, SLC7A2, SLCO2B1, SLFN5, SLIT3, SLITRK6, SMS, SNCG, SNRPE, SOCS2, SOD2, SOD3, SOX18, SOX4, SPAG6, SPARC, SPARCL1, SPCS1, SPHK1, SPI1, SPINT2, SPOCK2, SPON2, SPP1, SPRY1, SPTSSB, SRARP, SREBF1, SRGN, SRP14, STAB1, STAT1, STC2, STING1, STMN1, STOM, SULF1, SULF2, SUSD3, SYNPO, TACC1, TACSTD2, TAGLN, TAMALIN, TAP1, TBC1D10C, TBC1D9, TBCA, TBL1XR1, TCEAL1, TCEAL3, TCEAL4, TCF4, TCIM, TCIRG1, TCN2, TFF1, TFF3, TFPI, TGFB1, TGFB1I1, TGFBI, TGFBR2, TGM2, THBS1, THBS2, THBS4, THY1, TIGIT, TIMP1, TIMP2, TIMP3, TINAGL1, TM4SF1, TMA7, TMBIM6, TMC8, TMCO1, TMEM101, TMEM106C, TMEM119, TMEM150C, TMEM165, TMSB4X, TMT1A, TNC, TNFRSF12A, TNFRSF14, TNFRSF1B, TNFRSF4, TNFRSF6B, TNFSF10, TNRC18, TNS1, TNXB, TOB1, TOP2A, TPD52, TPM2, TPPP3, TPSB2, TRAF3IP3, TREM2, TRIM22, TRPS1, TRPV2, TSKU, TSPAN1, TSPAN13, TSPAN4, TTLL12, TUBA1B, TUBA1C, TUBB4B, TWF2, TXN, TXNDC17, TXNIP, TYMP, TYROBP, UACA, UBE2C, UBE2S, UGCG, UNC93B1, UQCRB, UQCRQ, UTRN, VAMP5, VCAM1, VCAN, VEGFB, VIM, VIRMA, VMP1, VSIG4, VSIR, VSTM2A, VTCN1, VWF, WARS1, WASHC5, WBP1, WFDC2, WIPF1, WIPI1, WNK4, WWP1, XAB2, XBP1, YBX1, YWHAE, YWHAZ, ZAP70, ZEB2, ZFP36, ZFP36L2, ZNF217, ZNF703, ZYX
Column: 41467_2025_56618_MOESM4_ESM.xlsx-Fig3g-gene; 41467_2025_56618_MOESM4_ESM.xlsx-SuppFig11-gene; 41467_2025_56618_MOESM4_ESM.xlsx-SuppFig12-gene

Genes (967): A2M, A2ML1, ABLIM1, ACTB, ACTG1, ACTN1, ACTN4, ACTR2, ACTR3, AEBP1, AHNAK, AHNAK2, AKR1B10, AKR1C1, AKR1C2, ALDH2, ALDOA, ANP32B, ANXA1, ANXA2, ANXA5, ANXA7, ANXA8, ANXA8L1, AP2M1, AP2S1, APCDD1, APLP2, APOE, APP, APRT, AQP3, ARF1, ARF6, ARHGDIB, ARHGEF12, ARLN, ARPC1A, ARPC1B, ARPC2, ARPC3, ARPC4, ARPC5, ASPRV1, ATF4, ATOX1, ATP1A1, ATP1B3, ATP2A2, ATP2B4, ATP5F1A, ATP5F1B, ATP5F1C, ATP5F1D, ATP5F1E, ATP5IF1, ATP5MC2, ATP5MC3, ATP5ME, ATP5MF, ATP5MG, ATP5MJ, ATP5MK, ATP5PB, ATP5PD, ATP5PF, ATP5PO, ATP6AP1, ATP6AP2, ATP6V0B, ATP6V0E1, ATP6V1G1, B2M, BAG1, BCAP31, BGN, BICD2, BRK1, BSG, BTF3, BTG1, BZW1, C19orf33, C19orf53, C1R, C1S, C6orf62, CA12, CA2, CAB39, CALD1, CALM1, CALM2, CALML3, CALML5, CALR, CANX, CAP1, CAPG, CAPN1, CAPN2, CAPNS1, CAPZA1, CAPZB, CASP14, CAST, CAV1, CAVIN1, CBR1, CBX3, CCL19, CCL21, CCND1, CCND2, CCNI, CCT2, CCT3, CCT6A, CCT7, CD151, CD164, CD24, CD44, CD47, CD59, CD63, CD74, CD81, CD9, CD99, CDC25B, CDC37, CDC42, CDH1, CDH3, CDSN, CDV3, CEBPB, CFL1, CHCHD2, CIRBP, CITED4, CKAP4, CLCA2, CLDN1, CLEC2D, CLIC1, CLSTN1, CLTA, CLTB, CLTC, CNBP, CNFN, CNN2, COL17A1, COL18A1, COL1A1, COL1A2, COL3A1, COL4A1, COL4A2, COL5A1, COL5A2, COL5A3, COL6A1, COL6A2, COL6A3, COL7A1, COMMD1, COMMD6, COPS9, COTL1, COX4I1, COX5A, COX5B, COX6A1, COX6B1, COX6C, COX7A2, COX7B, COX7C, COX8A, COXFA4, COXFA4L2, CRABP2, CRCT1, CSDE1, CSNK2B, CST3, CST6, CSTA, CSTB, CTDNEP1, CTNNA1, CTNNB1, CTSA, CTSB, CTSC, CTSD, CTTN, CXADR, CXCL10, CXCL14, CXCL9, CYB5R1, CYCS, DAZAP1, DAZAP2, DBI, DBNL, DCN, DCTN2, DDB1, DDX17, DDX21, DDX3X, DDX5, DEFB1, DEFB103A, DEFB103B, DEGS1, DHCR24, DMKN, DNAJB1, DNAJB6, DSC1, DSC2, DSC3, DSG1, DSG3, DSP, DST, DSTN, DYNC1H1, DYNLL1, ECM1, EDF1, EEF1A1, EEF1B2, EEF2, EI24, EIF1, EIF1AX, EIF2S2, EIF3A, EIF3B, EIF3C, EIF3CL, EIF3E, EIF3F, EIF3G, EIF3H, EIF3K, EIF3M, EIF4B, EIF4G1, EIF4G2, EIF5, EIF5A, EIF5AL1, EIF5B, EIF6, ELL2, ELOB, ELOVL1, EMP1, EMP2, ENAH, ENG, ENO1, ENSA, EPAS1, EPN1, ESRP1, ETF1, ETS2, EZR, FABP5, FAM162A, FASN, FAT1, FAU, FBL, FBN1, FDFT1, FGFBP1, FGFR3, FKBP1A, FLG, FLG2, FLNA, FLNB, FLOT2, FN1, FSCN1, FSTL1, FTH1, FTL, FUS, FXYD3, G3BP1, GAPDH, GDI2, GGH, GHITM, GIPC1, GJA1, GJB2, GJB6, GLO1, GLRX3, GLTP, GM2A, GNAI2, GNAI3, GNAS, GNB1, GNB2, GNG5, GPC1, GPNMB, GPR15LG, GPX1, GPX3, GPX4, GRN, GSN, GSPT1, GSTO1, GSTP1, GUK1, H1-10, H2AJ, H2AZ1, H3-3A, H3-3B, HADHA, HDGF, HDLBP, HEBP2, HIF1A, HIGD1A, HINT1, HMGA1, HMGB1, HMGN1, HMGN2, HNRNPA0, HNRNPA1, HNRNPA2B1, HNRNPA3, HNRNPAB, HNRNPC, HNRNPD, HNRNPDL, HNRNPF, HNRNPH1, HNRNPK, HNRNPL, HNRNPM, HNRNPR, HNRNPU, HOPX, HSBP1, HSP90AA1, HSP90AB1, HSP90B1, HSPA5, HSPA8, HSPA9, HSPB1, HSPG2, HSPH1, HTRA1, ID1, IFI16, IFI27, IFI6, IFITM3, IFNGR1, IGFBP2, IGFBP3, IGFBP4, IGFBP5, IGFBP6, IGFBP7, IGFL1, IL1RN, ILF2, ILF3, IMPA2, IMPDH2, IQGAP1, IRAK1, IRF2BP2, ISG15, ITGA3, ITGA6, ITGAV, ITGB1, ITGB4, ITGB5, ITM2B, IVL, JAG1, JCHAIN, JPT1, JTB, JUNB, JUP, KARS1, KDELR1, KDELR2, KHDRBS1, KIF5B, KLF5, KLF6, KLK10, KLK11, KLK5, KLK6, KLK7, KPNB1, KRT1, KRT10, KRT14, KRT15, KRT16, KRT17, KRT2, KRT5, KRT6A, KRT6B, KRT6C, KRT75, KRT80, KRTDAP, KTN1, LAD1, LAMA3, LAMB3, LAMC2, LAMP1, LAMP2, LAMTOR1, LAP3, LAPTM4A, LAPTM5, LARP1, LCE3D, LCE3E, LDHA, LDHB, LGALS1, LGALS3, LGALS3BP, LGALS7, LGALS7B, LGALSL, LIMA1, LMAN2, LMNA, LRATD1, LRP10, LRRC59, LRRFIP1, LTB4R, LUM, LY6D, LY6E, LYNX1, LYPD3, MACF1, MACROH2A1, MAF, MAFB, MAL2, MALL, MAP2K2, MAP4, MAP7D1, MAPK6, MARCKS, MBD2, MCL1, MDH2, MICOS10, MIDN, MKNK2, MMP1, MMP14, MMP2, MMP3, MMP9, MOB1A, MORF4L1, MORF4L2, MPZL2, MRFAP1, MRPL51, MRPL52, MRPS21, MSMO1, MSN, MT1E, MT2A, MTDH, MTPN, MUCL1, MVP, MYH9, MYL12A, MYL12B, MYL6, MYL9, MYO1B, MZT2A, MZT2B, NAA50, NACA, NACA2, NAP1L1, NCCRP1, NCKAP1, NDRG1, NDUFA1, NDUFA10, NDUFA11, NDUFB1, NDUFB10, NDUFB2, NDUFB4, NDUFB7, NDUFB9, NDUFC1, NDUFS5, NDUFS6, NECTIN1, NEDD8, NEFL, NELL2, NFE2L1, NGRN, NHERF1, NHP2, NIBAN2, NME1, NNMT, NOMO2, NOP10, NOP56, NOTCH3, NPC2, NPM1, NUCKS1, NUCLEOLIN, OAZ1, OCIAD2, ODC1, OST4, P4HB, PA2G4, PABPC1, PALLD, PARK7, PCBP2, PCNA, PDCD4, PDIA3, PDIA6, PDZK1IP1, PEBP1, PERP, PFDN5, PFN1, PGAM1, PHB2, PI3, PKM, PKP1, PKP3, PLEC, PLK2, PLP2, PLS3, PLXNB2, PMEPA1, POLR2A, POLR2E, POLR2L, POMP, POSTN, PPA1, PPDPF, PPIA, PPL, PPP1CA, PPP1CB, PPP1R14B, PPP2CA, PPP4C, PRDX1, PRDX6, PRELID1, PRKAR1A, PRNP, PROM2, PRRC2C, PRSS23, PRXL2A, PSAP, PSMA1, PSMA4, PSMA7, PSMB1, PSMB2, PSMB3, PSMB4, PSMB5, PSMB6, PSMB7, PSMB8, PSMC5, PSMD1, PSMD2, PSMD3, PSMD8, PSME1, PSME2, PTBP1, PTBP3, PTGES3, PTGFRN, PTMA, PTMS, PTP4A1, PTP4A2, PTPRF, PYCARD, PYGL, QSOX1, RAB10, RAB11A, RAB18, RAB25, RAB7A, RAC1, RACK1, RAD23B, RAN, RAP1B, RBIS, RBM3, RBM8A, RBP1, RBX1, REEP5, RER1, RHCG, RHOA, RHOC, RNASE1, RNF149, RNF187, RNH1, ROMO1, RPL10, RPL10A, RPL11, RPL12, RPL13, RPL13A, RPL14, RPL15, RPL18, RPL18A, RPL19, RPL21, RPL22, RPL22L1, RPL23, RPL23A, RPL24, RPL26, RPL27, RPL27A, RPL28, RPL29, RPL3, RPL30, RPL31, RPL32, RPL34, RPL35, RPL35A, RPL36, RPL36A, RPL36AL, RPL37, RPL37A, RPL38, RPL39, RPL4, RPL41, RPL5, RPL6, RPL7, RPL7A, RPL8, RPL9, RPLP0, RPLP1, RPLP2, RPN1, RPN2, RPS10, RPS11, RPS12, RPS13, RPS14, RPS15, RPS15A, RPS16, RPS17, RPS18, RPS19, RPS2, RPS20, RPS21, RPS23, RPS24, RPS25, RPS26, RPS27, RPS27A, RPS28, RPS29, RPS3, RPS3A, RPS4X, RPS4Y1, RPS5, RPS6, RPS7, RPS8, RPS9, RPSA, RRBP1, RTN4, RTRAF, S100A10, S100A11, S100A14, S100A16, S100A2, S100A4, S100A6, S100A7, S100A7A, S100A8, S100A9, SACK1H, SARAF, SAT1, SBSN, SCP2, SDC1, SEC13, SEC61A1, SEC61B, SEC61G, SELENOP, SELENOW, SERBP1, SERF2, SERINC2, SERP1, SERPINB1, SERPINB13, SERPINB3, SERPINB4, SERPINB5, SERPINE2, SERPINH1, SET, SF1, SF3B1, SF3B5, SFN, SFPQ, SH3BGRL3, SKP1, SLC25A3, SLC25A5, SLC25A6, SLC2A1, SLC2A4RG, SLC38A2, SLC39A6, SLC3A2, SLC7A1, SLC7A5, SLIRP, SLPI, SLURP1, SNRPB, SNRPD2, SNRPD3, SNRPF, SNRPG, SNX3, SOD2, SON, SPARC, SPINK5, SPINK6, SPINT2, SPRR1A, SPRR1B, SPRR2A, SPRR2B, SPRR2D, SPRR2E, SPRR2F, SPRR2G, SPRR3, SPTBN1, SPTSSA, SQLE, SRM, SRP14, SRP72, SRP9, SRRM2, SRSF11, SRSF2, SRSF3, SRSF5, SRSF9, SSR1, SSR2, SSR3, SSR4, SSTR2, ST14, STAT1, STK24, STMP1, STRAP, STT3B, STUB1, SUB1, SULF2, SUMO2, SURF4, SYNCRIP, SYNGR2, SYPL1, TACSTD2, TAGLN, TAGLN2, TALDO1, TAP1, TAPBP, TAX1BP3, TCN1, TFG, TGFBI, TGM1, THBD, THBS2, TIMM13, TIMM8B, TIMP1, TKT, TM9SF3, TMA7, TMBIM1, TMBIM6, TMED10, TMED2, TMED3, TMED9, TMEM154, TMEM45A, TMEM54, TMEM59, TMSB10, TMSB4X, TNC, TNFRSF1A, TNS4, TOLLIP, TOMM20, TOMM7, TP63, TPBG, TPI1, TPM3, TPM4, TPSB2, TPT1, TRA2B, TRAM1, TRIM29, TSPO, TUBA4A, TUBB, TUBB2A, TUBB4B, TUBB6, TUFM, TWF1, TXN, TXNDC17, TXNIP, TXNL4A, TYMP, UBA1, UBA52, UBB, UBC, UBE2D2, UBE2D3, UBE2I, UBE2L3, UBE2M, UBL5, UFD1, UGP2, UPP1, UQCR10, UQCR11, UQCRB, UQCRC1, UQCRH, UQCRQ, VAMP8, VAPA, VCL, VCP, VDAC1, VDAC2, VIM, VMP1, VPS29, VWF, WARS1, WASF2, WDR1, WNK1, XBP1, XRCC5, XRCC6, YBX1, YBX3, YWHAB, YWHAE, YWHAG, YWHAH, YWHAQ, YWHAZ, ZFP36L1, ZFP36L2, ZNF185, ZNF207, ZYX
Column: 41467_2025_56618_MOESM4_ESM.xlsx-SuppFig2-gene

Genes (738): A2M, AAMDC, ABCA3, ABCA7, ABCF3, ABHD14A, ABHD4, ACAA1, ACER3, ADAM15, ADCY3, ADI1, AEBP1, AGAP2, AGO2, AGPAT2, AGR2, AHCY, AKAP9, AKR1A1, AKT1S1, ALDH16A1, ALG3, ANGPTL4, ANKLE2, ANKRD12, ANKRD28, ANO10, AP5B1, AP5Z1, APBA2, APBB2, APOBEC3G, APOC1, AQP1, ARF5, ARF6, ARFGEF2, ARHGAP10, ARHGAP4, ARHGAP45, ARHGAP5, ARHGEF10L, ARHGEF3, ARHGEF40, ARID1B, ARID3A, ARID4A, ARID5A, ARID5B, ARNT, ASCL2, ASH2L, ASL, ASMTL, ASNS, ATAD1, ATF6B, ATG12, ATG16L2, ATL2, ATP6AP1, ATP6V0D1, AURKAIP1, AVEN, BABAM1, BAD, BAIAP3, BCAM, BCL2L12, BGN, BICDL1, BIN3, BIRC2, BOK, BOLA3, BRD9, BRF1, BRF2, BRK1, BRPF1, BSG, BST2, BTG1, C15orf61, C1QB, C1R, C1S, C1orf216, C2, C2CD2L, C3, C6orf136, CADM4, CALML5, CAMTA2, CAPG, CARS2, CBLC, CCDC106, CCDC167, CCDC57, CCDC80, CCDC88B, CCL19, CCL2, CCL21, CCM2, CCNB1IP1, CCNE2, CCS, CCT4, CD14, CD320, CD3D, CD4, CD52, CD68, CD74, CD79A, CDH11, CDK5RAP1, CEP250, CERCAM, CERS5, CES2, CFAP36, CFDP1, CGGBP1, CHCHD6, CHD1, CHD6, CHFR, CHST11, CIRSR, CLASRP, CLDN3, CLDN4, CLU, CNN2, COL14A1, COL3A1, COL4A1, COL6A2, COL8A2, COMMD1, COMP, COPS7A, COQ4, CORO1A, CORO1B, CORO2A, CORO7, COX5A, CPNE1, CPSF1, CPVL, CRABP2, CRACDL, CRACR2B, CRELD2, CROCC, CSF1, CSF1R, CTDSPL, CTIF, CTSK, CTU2, CUTC, CUX1, CX3CL1, CXCL10, CXXC5, CYP27A1, DAPK3, DCAF6, DCXR, DDAH1, DDB2, DDIT3, DDRGK1, DDT, DEAF1, DENND1A, DERL3, DESI1, DHX16, DLG1, DMAP1, DNAJB2, DNAJC1, DNAJC7, DOCK6, DPH3, DPM2, DPP7, DPP9, DPYSL3, DVL1, DYNC2I2, EBAG9, ECHDC2, ECM1, EEIG1, EFEMP2, EFHD2, EIF1AD, EIF3B, EIF3F, EIF3G, ELN, ELOF1, EMC3, ENPP1, EPHB3, ERAL1, ERI3, ERMP1, ETFB, EVA1B, EXD3, EXOC5, EXOSC1, EXOSC10, EXOSC2, EZH2, FAAH, FADS2, FAH, FAIM2, FAM117A, FAM193B, FAM3A, FAP, FARP1, FARSB, FASN, FBF1, FBLN2, FCER1G, FDPS, FGFR1, FHIP2A, FKBP10, FKBP8, FLNA, FN1, FNBP4, FOXP4, FSTL1, FSTL3, FUOM, FUS, FZD2, GALK1, GANAB, GAR1, GAS6, GATA3, GATC, GEMIN4, GLCCI1, GLG1, GMFG, GMPPA, GNAI2, GNAS, GNL2, GPR108, GPRC5A, GPS1, GPSM1, GPX3, GRK3, GSK3A, GSTM3, GYPC, HAGHL, HCFC1R1, HCST, HDAC5, HDAC6, HELZ2, HES1, HMGB2, HNRNPUL2, HOOK3, HPS6, HSD17B1, HSPA4, HSPB1, HYI, IDH3G, IDUA, IER5L, IFI27, IFI27L1, IFI44L, IFT25, IGFBP2, IGFBP4, IKZF3, IL10RA, ILKAP, INAFM1, INPP4B, INPP5D, INPP5J, INTS8, ISG15, ISLR, ITGA5, ITGB4, ITGB6, ITSN1, JAG2, JAK1, JAK3, JCHAIN, JMJD6, KAT6B, KATNA1, KCNAB2, KCTD10, KDM4B, KIAA1217, KIF13B, KLF9, KMT2B, KMT2E, KPNB1, KRAS, KRT10, KRT17, KRT8, KRT86, LAMB2, LAMTOR2, LANCL1, LARP1B, LARP7, LCK, LCP1, LGALS1, LIMCH1, LIMK1, LINGO1, LLGL1, LMF1, LMNA, LRRC8A, LRWD1, LST1, LTB4R, LTBP3, LTF, LUC7L, LUC7L3, LUM, LYL1, MAGEF1, MAGI1, MAGOHB, MAP1S, MAP3K14, MAP3K6, MAP4K2, MAPK9, MAPKAPK5, MATCAP1, MAVS, MCTS1, MED13L, MED25, MEN1, METTL16, MFAP4, MGMT, MGP, MIB2, MICAL1, MICALL2, MID1IP1, MIF, MIIP, MKNK1, MLST8, MMP9, MORC2, MPND, MPST, MRPL2, MRPL21, MRPL23, MRPL51, MRPL54, MRPS22, MS4A6A, MST1R, MTG2, MTMR12, MUC1, MUCL1, MUS81, MVP, MX2, MYH10, MYL12B, MYL6B, MYL9, MYO1G, MYO9B, MZT2A, NAA10, NANS, NCKAP1L, NCKAP5L, NCOR2, NDRG1, NDUFA1, NDUFA12, NDUFB2, NDUFB3, NDUFB9, NDUFC1, NDUFS1, NDUFV3, NEBL, NEK7, NELFE, NFATC4, NFIC, NHERF2, NICOL1, NINJ1, NIT2, NMRAL1, NOPCHAP1, NR1H2, NR4A1, NRP1, NSMCE1, NTMT1, NUP214, NUP93, NXN, OASL, OGFRL1, OPTN, ORC2, OSBPL8, P4HA2, PAF1, PAFAH1B3, PAQR4, PARN, PCCB, PCIF1, PDCD5, PDGFRA, PDGFRB, PER1, PEX11G, PEX14, PGLS, PHF11, PHF13, PHF21A, PHKB, PIGQ, PIH1D1, PILRA, PIM2, PITX1, PKNOX1, PLAC9, PLEKHO2, PLIN2, PLK1, PLK2, PLLP, PLP2, PLPPR2, PLSCR1, PLTP, PLVAP, PLXNA1, PLXND1, PMP22, PNISR, PNMT, PNP, PNPLA6, PODNL1, PODXL, POLR2E, POLR2J, POR, POSTN, PPHLN1, PPIB, PPIH, PPM1G, PPP1R1A, PPP1R1B, PPP1R37, PRKAB1, PRKCSH, PROSER1, PRPF6, PRPSAP1, PSCA, PSMD4, PSTPIP1, PTGDS, PTOV1, PTP4A3, PTPRC, PTPRJ, PTRH1, PUS3, PWP1, PWWP2B, PXDN, PYURF, QSOX1, R3HDM2, RAB11FIP1, RAB3A, RAB3GAP1, RAB3IL1, RABGAP1L, RALBP1, RALGAPA2, RAMP2, RAP1B, RARS2, RASA2, RASGRP2, RASSF3, RBL1, RBM42, RECQL4, RECQL5, REEP6, RGS1, RHOB, RIOK1, RMND1, RNASET2, RND3, RNF135, RNF170, RRAS, RSL1D1, RSRP1, RUVBL1, S100A14, S100A9, SAMM50, SASH1, SAT1, SCAF1, SCD, SCNN1D, SCX, SDHB, SEC14L2, SEC23A, SEMA3B, SEMA4B, SF3B4, SFSWAP, SGTA, SH3BP5L, SIGLEC1, SIGMAR1, SIRAL2, SLC16A2, SLC16A3, SLC25A24, SLC2A1, SLC2A8, SLC33A2, SLC35A2, SLC43A1, SLC4A5, SLC67A1, SLC8B1, SLC9A8, SLFN13, SLPI, SMCHD1, SMG9, SMYD2, SNAPC3, SNF8, SNRPD3, SNTA1, SNX33, SNX8, SOD3, SOX4, SP6, SPAG9, SPARC, SPIN1, SPSB1, SRGN, SRPX2, SRR, SRRT, SRSF1, SRSF5, STAMBP, STAT5A, STK17A, STK4, STMN1, STRN3, STT3A, SUGP1, SURF1, SVIL, SYDE1, SYK, TACC3, TANC2, TARBP1, TAX1BP1, TAX1BP3, TBC1D10A, TBC1D23, TBCA, TBXAS1, TCEA2, TCEA3, TCF25, TDRD3, TESK1, TESMIN, TEX10, TEX2, TFF3, TGFBR2, THBS1, THOC5, THOC6, TIGD5, TIMP1, TJP3, TM7SF2, TMBIM6, TMEM101, TMEM123, TMEM14B, TMEM160, TMEM184A, TMEM259, TMEM86A, TMX1, TNC, TNFRSF14, TNFRSF21, TNFRSF4, TNNT1, TOM1L2, TP53I3, TPM2, TRAF5, TRAP1, TRAPPC4, TRIM14, TRIM22, TRIM25, TRIM47, TSPAN33, TSR2, TTC31, TTI1, TXN2, TXNDC17, TXNRD2, TYROBP, UBA52, UBA6, UBAP2L, UBE2W, UBL7, UBR2, UBXN1, UCK1, UQCRC1, UXS1, UXT, VARS1, VAV1, VCAM1, VEGFB, VIM, VPS13D, VPS45, VWF, WDFY3, WDR13, WDR46, WDR73, WDR74, WIPF1, XAB2, XIAP, XPO6, YIPF4, YTHDC1, ZDHHC12, ZFAND3, ZFP36, ZFPL1, ZFR, ZG16B, ZMAT5, ZMYND19, ZMYND8, ZNF217, ZNF337, ZNF33B, ZNF362, ZNF524, ZNF592, ZNF644, ZNF668, ZNF771, ZNF787, ZNF791, ZNF83, ZNF91, ZNRF1, ZSWIM8
Column: 41467_2025_56618_MOESM4_ESM.xlsx-SuppFig13-gene

Paper: PMC11814321 (part 2 of 2)
